Paper: PMC10764842
Gene lists read by software from the paper's tables and supplementary files (Rummagene). Names were converted to human gene symbols, whatever the organism studied; row order is not kept.

Column: 41392_2023_Article_1723.nxml--Molecules
Caption: lymphatic vessels (Fig. 7) and the significant molecules and signaling pathways in zebrafish (Table **2**)  Molecules and related signaling pathways of lymphatic vessel development in zebrafishPROX1VEGFCVEGFDADAMTS2/3/14CCBE1SOX18SOX17HHEXMAFBGATA2EFNB2WNT5CXCL12BMP2DLL4Plexin D1
Genes (13): GATA2, EFNB2, PROX1, SOX17, VEGFD, HHEX, VEGFC, MAFB, DLL4, SOX18, CCBE1, BMP2, CXCL12
